Paper: PMC4285181
Source: Rummagene, which extracts columns of genes from supplementary tables. Genes are given as human symbols even where the study used another organism, and not in the table's order.

Column: humu0035-1354-SD1.pdf-20-Subject
Caption: Supplementary
Genes (7): RPS17, RPS19, RPS20, RPS21, RPS23, RPS26, RPS5
